Gene lists read by software from the paper's tables and supplementary files (Rummagene). Names were converted to human gene symbols, whatever the organism studied; row order is not kept.

Genes (1790): SEC63 PGAP4 UBE2D4 SPIN2B B4GAT1 ZFP36L1 ORAI2 ITGA10 NDUFAF5 RCC1L ENDOU HDGFL3 SH2B3 FEM1C ITIH3 GNAI1 PSMB5 SLC17A5 MYO1C AFAP1L1 CELA2B RIMS1 ZFHX3 TBX1 POLR2H ANO10 MTFMT MCU CD79B DTWD2 PRKAG2 RBM4 RGS4 SMU1 ARFGAP1 BBS9 CD151 DIRAS3 SERPING1 CTDSPL SIK2 KIAA0040 RHOU TIGD4 ANKH PRDX1 EIF5A2 MCCC1 JDP2 HBA1 ELFN1 BNIP3L EGLN2 TSPAN9 TCAP PRKD3 TRIR EZHIP CHD5 COMMD7 MYH7B ESR1 ZNF843 CYB5R3 TINF2 ANGPTL8 ANAPC16 CASD1 TMSB4X LMAN1 MMP14 CTXND1 SLC39A13 ANKRD46 STN1 MRPS24 KLHDC2 FIBP FGF18 TRAPPC1 ADORA1 UBB TMEM231 ATP5PD LRP6 IGSF9B ZDHHC17 EPHB1 SMAD6 CCDC27 AMD1 ANKRD39 GCNT2 TNIP2 COMMD5 NUP88 SAMD13 GPC6 PDHB ITFG1 KPNA5 ZEB1 RPL34 PALD1 SEZ6L COQ10B EIF4B TTLL2 LETM2 FBN3 TUSC2 IMMP1L NDUFAF1 FAM216A PDE4D CHMP6 MEF2D DNAJB5 PRDX4 FABP3 MYO15B FDX1 IDS NSA2 ACKR3 RBP5 HYKK CABP1 AIRE GPANK1 RPL41 ZEB2 IDNK EBF3 TESC SYNE1 PHAX KLC4 NFIB RPS6KA2 PROCR NMRK2 TOP1MT CCDC9B RHOXF1 HSD17B13 ANKS1B MRPL47 APOF SLC43A3 PCDH18 GHRL SYT9 TMED4 SPINK2 FOXO1 GNA12 ACTA1 AGBL4 AMIGO2 PRMT9 PRKAR1B IGSF5 B4GALNT3 AP4S1 ZNF19 GDF11 SHISA3 VSTM5 RAMP3 RBMS1 MS4A2 ANKRD30A COMMD10 HINT1 CRIM1 ZNF454 CHMP2A RNF139 RAB6B SUMF2 SMIM15 KY COX11 POTEI TCF4 ZNF239 TPRG1 PSMA1 SYN2 TMEM200C RPL7A CCDC50 ELMOD2 CYP39A1 PCBP3 B4GALT7 DOK6 S100A13 RAB5A RTCB DRAM2 SMN2 NRXN3 CHCHD7 ZNF287 KIFAP3 NATD1 AAR2 POPDC2 ZNF579 RYK CALHM5 SRGAP1 MPLKIP CIPC RPS13 COL20A1 UFSP1 IQCJ-SCHIP1 GPR162 CDK6 GLI3 TATDN1 CACNA1C IFT88 ERAS G3BP2 LCN10 ZNF483 CLNS1A LSM2 HYDIN ELOVL4 SPATA31H1 ZNF610 ANKRD6 SNPH GLG1 CACNG6 AMOTL2 ACBD4 PPM1H SEPHS2 IDH3B KLHDC8A SNX17 CD8B2 ANO3 XG RDH14 SPATA1 DNAJC8 ADHFE1 TMEM184B EFCAB6 TMPRSS6 MST1 LPP PJA2 TEKT1 HDAC11 RTL3 KCNK15 SEC13 LEKR1 EPHB4 SLC9A9 FAM3C BRI3 RRAGA SAV1 RGPD2 GPM6B TOMM7 TPRA1 SEMA5B LPAR1 SGSM2 ERN1 BBOF1 TGOLN2 ITGB1BP2 PGRMC2 RRP8 NPR3 ZNF521 TTR C20orf203 OSR2 RHOBTB1 SMIM1 TECTA QDPR PSMC5 ZFTA SLC25A32 GDPD2 VCPKMT ARL4A SSBP2 PYM1 PPM1K ASXL3 SCARF1 MTCL2 SLC35F6 ART4 MRPL1 ULK4 BNIP3 EGR3 LIMCH1 CCDC62 SPOCK3 OPHN1 AKAP19 POU6F1 METTL24 ZFAND1 FAM171A1 CECR2 SLC25A21 GUK1 HAPSTR1 USP54 STEAP4 SERTM1 OTUD5 ZNF26 RRAS GJC1 PRR29 SLC35D2 NRG2 ZCCHC3 CERS4 USP51 GP1BA SIK1 PDE1C PCDHB13 NDUFAF4 ACTG1 PCDH20 ZCCHC18 PARVA HTRA2 NOA1 HTR1B ZNF709 METAP1D POFUT4 IKZF4 PRR15 RSAD1 CCDC7 DKKL1 VWA5A CNTFR LRCH3 SLC6A3 PHYHIPL SPRY2 IFRD1 NOVA2 RGS7BP SNX14 MAGED4B WNT9B ZBED11 SLC22A3 ARMC9 SERINC3 ATF4 EID2B ADAM23 XPNPEP2 TSG101 COL6A3 SPNS2 SGIP1 YAF2 SPAAR STK38L RTL9 PDGFB ADRA2B KCNIP1 TADA2B CCDC106 ACVR1 RGCC IGSF11 POLR2E DXO MICU1 YWHAE PSD NFIL3 CDH20 UMAD1 AKAP8L ALKBH2 CFAP69 SFRP5 UGGT2 AKR1C3 TMED2 ARK2C TDRD3 HIP1 MFF PIPOX FLT1 ADPRH MRPS6 EEF1B2 DIP2C VAMP4 C3orf70 ARFIP1 MUCL3 NMD3 RNF25 UTP11 LPIN2 AKAP6 NPR1 CYB5R2 WDR54 SNN CSGALNACT1 ADAMTSL2 C6orf163 XPA ZNF254 CDRT4 RPS9 RAB1A ATP10D SUSD2 CFAP47 IP6K3 COPZ1 DNAL4 SELP ARHGDIG CALHM2 EPB41L2 SLC25A11 LVRN FOSB ENPP6 COQ2 CFAP43 MEIS2 CEP15 PATZ1 RAB3A MYL12A SYT7 ABCB5 CCDC32 POC1B STK16 RAI14 TP53INP2 ZNF25 INO80C NOP53 PEX7 SART1 MT-CO3 VWC2 CST3 DPM2 POTEM NGFR PLEKHH3 LIFR ZNF502 SELENOH RPL35A PHF1 PDE7B C14orf180 EPM2A CRIPTO RNASEH2C ACAA2 PTGER3 MAFK TRIT1 TSPAN8 SSR2 DCTN6 RYBP RPL19 LBH FAM47E-STBD1 NBL1 DNAI3 C10orf105 ARFIP2 MAD2L1BP KHDRBS3 ZNRF3 UQCRC2 RPL36AL SMURF1 COL15A1 ASCC1 ARPC4 EFNA4 OPCML TIMM8A SAYSD1 MEIS1 GGPS1 TSPAN6 SLC25A13 SERINC1 IGSF21 SYT15 ALG9 EPB41L1 FBLN7 KLHL40 KLHL35 TBCA CCDC141 EPN2 C17orf100 METTL22 CRB1 SLC16A8 ANKRA2 HOXA11 ALDH3A2 KCND2 IQSEC1 TIMM9 THAP3 MAP2K4 E2F6 KRABD3 GLIPR1 BTBD16 PCDHB16 MAP1LC3C TIMM10B ZNF496 GRINA SERPINI2 EVA1A RFNG TAX1BP3 TRA2B RBPJ XKR9 PLG CILP KCNQ4 VPS4A TNFRSF1A MYL12B NIM1K DENND5A CCDC30 SIRT6 MEOX1 MPIG6B VPS18 DNAI4 TRAPPC5 RAB3D ZNF575 PDE10A TTC23 KRTAP1-5 SPEF1 DNTTIP2 TAFA5 ACAD10 IRAK3 JPH4 ST7L PELO COPZ2 HRH4 CATSPER1 ARHGAP29 PRPF18 HHIPL1 INKA2 PQBP1 GPAA1 FAM162A BPI GLIPR2 ZDHHC11B MAP1S SYTL4 LYNX1 ZNF559 SERGEF HSD17B11 RPL7 NACA EIF4E3 APOM NPY5R THSD1 NAV3 LYSMD3 PRPS1 CYP2A7 PRSS57 TMEM106B RORB FXN ASAP3 THRA TM2D3 NDRG2 GLI2 LXN RABGAP1L LY96 PTPN21 RAB28 SP100 SLC35F1 SLC2A12 IPO11 HYI GRM3 TMEM248 NID1 PIK3R2 GABBR1 MINDY3 GPN3 CDC42EP3 CDHR3 MYOM1 PELI1 BDNF PTPN1 ZKSCAN2 MCRIP2 COPS6 NPIPB9 COL3A1 PAFAH1B1 RFTN1 COX18 HGFAC FLRT1 CCDC38 HNRNPA1L3 TUBB2B HES5 EPX CRK RTL8A KCNE2 EIF3CL TEK MAGEE2 MMGT1 WNT2 BACE2 NPTN ATXN10 SULT1A2 C1QTNF1 LAMTOR3 CNR1 SFR1 SH3PXD2A DNAH12 EEF2K KCTD17 FUCA2 RPL37A SLC25A38 PLOD3 HHLA2 SIX5 C22orf39 RPL24 DCHS1 GNPDA2 KCNH8 SLC4A5 VAT1 CDV3 ARAF RAB30 MANSC1 BEND6 GALNT11 PLOD1 HSD17B10 SRP19 SCO1 COL5A2 ANGPT4 TXNDC15 FOS SLC35H1 SULF1 ADH5 ADRA2A APOB FAM124B YIF1A CCNL1 AP3S1 SESTD1 CTNNB1 STXBP1 ATN1 AMPD2 KLKB1 GLP2R ARL9 CNTN3 RBP4 GSDMD TRIL GNS CRYGD EFHC2 ATP6V1G1 IRF2BPL FOXC2 FBXL22 NEXN CPXM2 ZNF622 ACADS NDUFAF8 CHADL DMP1 PRKRA MMP11 TSR2 FBN1 LHX6 ITGA6 SGCA SLC45A3 FGFBP2 INPP5K ZNF816-ZNF321P RGS9 PIGC HDAC5 GLCE GOLGA8N SLCO2A1 MOB1B LSM10 MAPKAPK2 MAN1A1 SFTPA2 SERTAD2 TTC7B METTL21A STAC SLC26A7 BSG PDK3 PHLDA1 HSDL1 MCC TGIF2 TAF9 FAM120AOS CCIN SCAMP1 PLEKHB1 NDUFAF3 TSC22D3 PRDM11 UBE2D3 MRFAP1L1 MRAS RPS4X ATP5MJ ZNF22 IDUA DHX29 ZDHHC2 DISC1 MAP3K20 CAMK2A FMC1-LUC7L2 PTGS1 EPHA5 KRT37 WBP2 BRD3OS IDI1 ATP5PB SPARC ATRNL1 POFUT2 PRUNE2 CCDC28A MCOLN3 CBR4 DARS1 PLEKHA5 ETFRF1 XCR1 FXR1 BTD SMAD4 ASNSD1 BABAM1 STUM PTGR2 ACYP2 POLR3GL EEF1E1 CLDN18 WDR35 C20orf202 OAF PRDM5 MAGOH RIOK2 NKIRAS1 NPM3 COMMD1 MKX NUDT2 BIN1 NKAIN3 NUCB2 FBLIM1 LCA5 OR8S1 CYSTM1 LGI2 PDZD2 GPR35 RRAGC MXI1 CCDC57 FBXO24 AFAP1 TWIST1 TBC1D19 COQ10A FMO2 DNAAF4 FKBP9 FAM170B PSMD13 RPF1 PKD2 NAA60 ANO7 ACADVL TAF1D PMPCB DYNLL2 FMN2 MAP3K15 P3H1 RPL22 PCIF1 NDEL1 ZNF99 PTRH1 ARB2A C17orf107 ABRAXAS1 RAB40A FAM107B ZNF511 ITSN1 FAM43B PPP1R15B NDUFA9 MT-ND1 RP9 SLC38A11 RPS6 TSPYL1 TGFBR2 MRPS14 SLC39A5 DIPK1C YIPF2 MMP17 TIMMDC1 MORN2 SNAPC3 EIF3M CTBP1 LRRN1 GNA14 DCAF16 MRPL14 DRC3 NUP54 RNF19A FAM209B IZUMO1R UPRT ERCC8 RIPPLY2 C1orf54 BNC2 MGARP SPMIP6 NAXD LRRC36 KCNH2 TIMM22 TBCEL OSTC TMEM192 ALDH7A1 LONRF3 LITAF TAFA3 CHCHD2 TCTN3 CLIC4 PPP3CC EIF3F PCSK2 PPP2R3A SESN1 NFKBIA IFT27 JAGN1 ZFYVE16 CPNE1 DPY19L2 RAB12 ATP5F1D DDIT3 RGL2 LSM5 GRSF1 PSMG3 ZNF462 HNMT TTLL1 UBE2E3 PCDHGA2 AK7 COG7 AKAP7 GNG12 UBXN6 ARL6IP5 CDC50A SPACA6 POLN ZNF506 CCNA1 CWF19L2 HNRNPLL EIF4E GCSH COX7A2L DBNDD2 CDIP1 MRPL45 RBFOX3 CHST2 SPRYD3 PEX2 SEMA4G TM4SF1 ZDHHC14 PKD2L2 FAM13C SAMD5 LAMP1 UBL3 ITPRID1 SIDT2 MARK1 PXDN ACCS SLIRP CEP295NL RPLP1 VPS51 AMN1 TTYH2 TSLIG1 TMEM252 KRABD2 DNER SRP72 PCDHA11 POLR2J PPP1R15A MORN4 IFT46 TAS2R31 PIEZO2 ZNF512 FNIP1 ZNF331 PABIR1 TMEM185A MMP16 IL3RA GNAQ PPP2R3C ADAMTS5 LRRC49 PLPP1 SPRED2 RIN2 TMEM119 MLF2 RPF2 SUOX MYO15A TOMM20 YBX2 KLHL3 MINDY4 SAP18 PSMC6 ATG4B ZMYND12 RAPGEF3 TMEM116 ZNF599 RFLNB CDK15 CHGB RPS27A PPIL4 PIP5K1B CPXM1 RILPL1 FAM89A IMPDH2 SKI RPL15 ACTR6 PIGX RPL31 ZNF583 TBX18 NPPA TSKU JMY TNNC1 SLC1A1 TRPC4 HNRNPUL2 MATN3 C1QTNF3 RADIL ESRRG CAPN5 ID4 MT1E EID2 MRPS17 SPMAP1 TRAPPC2 EPOR ZNF682 MIMS2 CFAP68 MAP4K5 RTF2 C18orf32 TMEM80 SERPINA5 RILP RPL10A ISY1 NDP RPS15A SLC25A6 PITPNA SLC12A2 BGN ZBTB22 ALG1 FRG1 RPL21 TMA7 YIPF4 MPRIP SERPINI1 C2orf81 CEP126 SV2B KIF9 SLC6A16 IDH3G TNRC6C ASMT TTC3 FGFBP3 BCL2L1 GPBP1 ENDOD1 PSMD9 DHX58 MEP1B SDHAF4 RBM24 TMEM245 SLC26A4 NELFE RADX EPB41L3 SOCS5 PPP3R1 PNPLA8 PLCE1 FMO4 TMBIM4 GGT5 EMILIN3 CD63 PNMA6A PLIN4 MYH1 SLC2A11 PDLIM7 TRIM13 GRIA3 GPX3 ME3 PLXDC1 EPO CTRB1 CEACAM8 SHISA9 SSU72 EEPD1 RING1 TSHR SLITRK4 KLHL10 PPFIBP2 PCDHA2 PRSS23 CTDSP1 DYNC1I1 RSPH14 PLIN3 NKAPL ARPC5 GP5 CLDN10 ATP6V1H TMEM169 CFAP92 RPS23 TMEM42 C20orf96 CAMK1 DZIP3 UBALD1 ZCWPW1 ACSM3 ZNF556 SHPK SALL2 MATN1 PRKCG PCDHB12 HSCB SNIP1 RBMS2 UQCC6 ERC2 CSRP2 ZBTB49 PAQR7 CIMIP6 SYT17 PPIB TMEM170B ZNF639 ANGPTL5 OBSCN SWAP70 SLC25A4 CCDC71L C1QBP FN3KRP BTG3 SH3D19 SPTBN4 CDH23 NOX1 PURG PRDX6 FNDC1 DNAJC30 METTL9 C15orf61 SLC39A1 HPCA BMPR1A HPGDS AP2B1 SDK1 ARMC12 PCMT1 NMT2 BCKDK MAP7D3 CDH22 CHRM2 EID3 EEF1AKMT3 ABLIM3 COL4A2 ACE2 HPF1 UBOX5 KIF19 GATAD1 SHROOM4 FKBP1A SLC71A1 HSPA1B ELP6 PPP1R1A TMEM128 GPD1L CCDC110 VIP ST13 MYLIP PUF60 FITM2 MRTFB CTNS MAP1A FANK1 MYG1 RPS20 LZTS2 NR4A1 ACAT1 LRAT ZNF280B NTN1 CDH17 IFNAR1 LDLRAD2 PLCD3 SNCA BANF1 SAFB2 ARL8A ZNF160 CA8 SLC24A1 PDCD4 DRC2 CSPG4 CAVIN3 TBX3 CBX6 ANXA5 DSCAML1 ADGRF5 DAPL1 MERTK FXR2 ECHDC1 POLR2G CLEC11A DYNC2LI1 SGSH HNRNPA1L2 EPAS1 EAPP FADS3 SYS1 PCDHGA6 SMDT1 PRX MIEF2 MBD3 CDH5 NEIL1 IFT80 DRG2 FBXO7 TMEM14B FILIP1 EIF3E CLDN11 TSPYL4 RCVRN LPO IL5 RPL11 FADS2 KIAA1210 CLEC9A DEGS1 SOWAHC SPTA1 PTTG2 NKAP KIAA1586 TMIE TRAPPC4 UBE2W MNT LMO2 WASL FOXN4 GREM2 CDH10 JMJD4 PRG4 YIPF3 ZNF517 SCOC TRMT112 ARMCX5 CCL26 BORCS8 B3GALT2 ZNF580 DUSP19 PABPC5 AVPR2 TMEM167A CSMD1 TOMM22 ITPRIPL2 ADAMTS12 MTIF3 EYA4 ZFYVE21 DNAJC19 IMPACT GLYATL2 GASK1B MAPRE2 GPN2 XRCC6 HIBADH JMJD1C KNDC1 SUB1 CNPY4 TAPT1 CDS2 SLC5A2 FEZ2 NAGLU PIK3R1 MRPL34 TSPAN31 DMGDH MED9 RPS3A ABHD8 MYL5 SLC25A34 CRELD1 ARHGAP20 COMMD3 ZNF43 SMIM29 RETREG1 TPST2 LAMP5 TRMT10C SLC35B2 SUCLG2 CNTNAP1 GALNT9 POFUT3 KHDRBS1 GJC3 NR1D1 SMN1 MRPS18B SNRPB2 C3orf18 EFNB3 FBXO17 MECR WDR83 CREBL2 TAS2R14 FBXO16 NPHP3 ZBTB4 SNTB1 MRPL2 ENAH HLF NYAP1 COA5 DACH2 IL13RA2 EVA1C RRAGB ASB2 ARSK LEPROT F8 TCF25 MSRA YIPF6 PTP4A2 HACD1 TINAGL1 FAM86B1 SDHD CYP2U1 TM2D1 RAPGEF4 AK3 HOMER3 FSIP2 TRMT2B MAP3K12 TNMD CETN3 FAM3A AGFG2 WDR45 METTL5 DPH1 B3GALT1 PBDC1 ARC NRP1 GNG4 JMJD8 TRAPPC12 FASTK MEDAG FBXL12 TUB PCDHGB5 ADD1 HIGD2A MUSTN1 ANTXR2 PAPPA NFIX TMEFF2 ADAMTS3 CDH2 SOD1 EIF3G MALRD1 ZNF727 UTRN SERHL2 ASB1 UPB1 DCLK1 MAPRE3 RNF103 SLC8A1 C1orf115 OR2H2 ANKMY2 JMJD6 AIG1 TSTD3P MAB21L1 SREK1IP1 RSL24D1 OCM RAB6C NKX6-2 SIRT3 TARS3 PTPRN ESD MBD5 PCOLCE PDZD9 RPS28 PCDHGA11 COL8A1 KCTD10 EPCIP DCTD ITPKB MEOX2 LAYN SIAH1 WDR25 RBP1 SLC22A11 UBQLNL CMTM6 TMEM200A AARD RNF186 INHBE ASIC4 BLOC1S5 MED28 PLA1A PNPLA4 SSBP4 STIM2 HAAO RANBP3L C20orf144 SETMAR CERT1 LMTK1 SH3BP4 ABTB1 MANBA MANBAL AMIGO1 CNBP SMOC1 CYP7A1 TEX14 ETFDH CCDC107 OCA2 TMEM60 RAB11FIP5 KIAA0232 ICA1L TXLNB VAMP5 TACC1 COL23A1 ATP1B1 TMC3 FAM167B LRRTM4 RFESD COMMD4 RWDD2A ECD ZNF846 ZNF595 SUPT4H1 RAB9B PLGLB1 ZFTRAF1 GADD45A FAU LRRTM1 TBC1D1 TAF10 EXOSC6 CTIF C6orf89 RIBC1 MANSC4 SNX9 MNAT1 ABI3BP P2RX1 ZNF568 VLDLR JAZF1 DPYSL4 LBP ZMYM5 SPATA13 DPH5 SSBP1 MDH2 SDCBP ZYX RNF182 PDLIM2 TM2D2 PLAAT5 FAM174B LHFPL1 COL4A6 CREBRF GTF2F2 EVC HOXA10 NXPE3 TADA3 SPEF2 COL24A1 TM4SF4 MTMR11 RPL23 EIF2B2 CCDC181 CHRM3 H3-5 OST4 CLK3 GFRA3 NADK2 ANKRD16 RGS17 S100A5 GADD45G GRIP2 IGIP LYPLAL1 AFF4 RNF149 CDK7 PRRG3 ENPP2 RSPH4A ZNF653 ISCA1 ARHGAP24 CHGA GLB1 DAZAP2 SNX18 FAM114A1 CERS5 ALDH1B1 ASMTL NDUFA10 CCDC102B CREM SVBP NRP2 EMC4 ATP5MG FBXO36 RBBP9 DCT ZBTB8A ATG12 TMEM31 KIF25 ZC3H7A BTBD1 SMARCE1 POSTN PFDN4 CRISPLD2 TMEM232 MIDEAS EEF1A1 COXFA4 FBLN1 SLC35A1 ZIM2 HTR2A ZBTB21 ARHGAP12 HIPK3 SLC16A7 PROX1 PCDHGB7 CEP290 CCDC148 COL16A1 FKBP14 FSTL3 AJAP1 BMP7 MCEE MAF ZNF726 RPEL1 ASPH ACSM4 SHISA6 PDE6B PIGP SLC47A1 MROH7 EDA2R GTPBP8 CPNE4 SYPL1 PAGE4 ITGA5 MRPS27 BBS5 ALKBH5 RPL23A IL17RD C1GALT1C1 MED24 DGKI DKK3 ERBB4 KCTD16 NME2 CEP68 PIERCE2 SRR GPR75-ASB3 PTPRR KCTD2 H4C3 LRRC27 GAP43 ST6GALNAC5 MYL4 RPS25 GYS2 RASGRP2 ZNF436 HELQ NHLRC3 EMC7 PRKAR1A PRMT2 TPH1 CEBPZOS NDFIP1 GLYCTK RPL5 ABHD14B CRHBP CUBN NDUFA13 NDUFS3 TMC1 PFKM POLR2K CCDC126 LYSET BEX1 PAX3 TSNAXIP1 UBE2R2 CUL7 PHOSPHO2 GLT1D1 GABARAPL1 TFDP2 LSAMP CRYZ FZD4 FBLN2 FAM20A WASF3 PAEP REEP1 ATP1A4 SGSM3 IRF2BP2 C11orf71 NECAB3 YBEY ABHD17B ATG10 JCAD MAMLD1 SLC25A27 CDX1 SFTPD UROD ADSL CIRSR ENG SPART PRKG2 GADL1 SEMA3B C8orf33 WDR81 NEDD4L POLR1C DDAH1
Column: DataSheet_4.xlsx-CESC-ZBED3
Caption: Click here for additional data file

Genes (942): C1orf115 QTMAN AKR1C2 BCL6B GRIN2A TOB2 IRAG1 ARHGEF9 CCDC178 SOX17 DDX17 PPP2R2B EIF1AX CIRBP EYA2 GEM CPEB2 CD248 CA8 HDAC5 TRIP12 CPAMD8 GNPTG KIAA1328 LOXL1 INF2 PLA2G2A RYR3 SLC19A2 VEGFD ABO CHL1 CHD3 SRSF8 DPYSL2 CRISPLD2 ANGPTL7 TMEM119 ATP9B VAMP2 MMRN1 SDHAF4 NPNT S1PR1 TMEM220 TRIL SFRP4 RARB GRIK5 NFASC SERPINF1 BHLHE22 TAMALIN FBLN5 SCN2B FGF7 TMEM18 FZD3 EGR1 FAIM2 BLVRB TSPAN8 ITFG2 GSR MAGI2 TOM1L2 STMN3 TSHZ3 ADRA1D GEMIN8 RNF180 CDH19 DMGDH MUC12 BSPRY TRIM16 TBC1D20 NUBP1 LONRF1 ZNF487 PCCA ACOT11 GLI2 LMCD1 AGT CDON SLC17A7 NRG2 CNOT7 NR3C2 ENTREP2 ZNF676 IRF2BPL PPP1R13B TAPT1 CDIP1 ARK2C TMEM132E CD93 KCND3 MLH1 MMRN2 TSPAN15 ADAP1 NECAB3 RPL17 IQCN HDX RNF208 ZHX2 PDZD2 RGMA RPS3A SSUH2 ACSBG1 DHRS12 CAPN6 FOSB MTFMT KIF5C ACSM3 ARHGAP44 WNT2B UBB HOXA9 SLC2A4 ADGRF5 COL4A3 CHURC1 KLHL14 CUL3 CLSTN2 GAL3ST4 GPR17 TRMT10A BAZ2B SFRP2 ZFP36 ERICH1 TRAPPC9 PROM1 ARHGEF15 FIGNL2 TPGS2 ZBTB7C FAM117A LRRFIP1 TMBIM1 CYP20A1 COX7C DCAF11 TCEAL5 SPMIP5 GDE1 GAPT ZCCHC24 ST6GALNAC6 SYNPO2 AP5M1 KCNIP3 TSPOAP1 DUSP26 CACNA2D2 KIAA0513 CFAP410 DOK4 COL6A2 CTSK CLU SLC16A2 CHODL HDAC11 UFSP2 MFSD11 DNAI4 ENPP6 ZBTB16 CCL11 PNPLA7 ZBTB18 HOXA7 CBLN3 CAPN5 RNF112 GSE1 RPL36AL WFDC2 APEH OPCML TBX2 RYBP MAGEL2 ZNF395 GCK ALDH1A2 IL34 ZNF214 SRRM3 ALDH2 MGRN1 CYP46A1 PTGER3 ATP9A PRDM16 PAIP2B P4HTM CYB5A SPAG7 MGST1 MSX1 BTD PGAP4 AGAP1 ATF3 EYA1 CXXC1 CDH23 GFRA2 TMEM47 CNTLN INHBB HHIPL1 TAL1 RGS7BP FGF9 DHPS NQO1 DACT3 KYAT3 TMEM150C ROBO4 WDR6 VIT SNTA1 LAMB2 MTMR9 N4BP3 CROT BEX4 THNSL2 ZNF536 INSC GJA4 DOK5 SLC1A7 RNF145 TPK1 DSCAML1 SKIC8 AP3B2 GADD45G LMO3 TMEM129 SLC16A9 CCM2L EGFL7 LYRM9 DUSP8 HSPB7 SLC25A25 NPTX1 BRD1 RGS1 APOD PTN KAT2B CLEC10A PCCB COLEC11 DNAH9 GPER1 FLNC CALB2 AKAP13 CDKN2B HAND2 SQSTM1 LRBA AP2M1 MAGED4 NTRK3 C1QTNF9 MYOT IGF1 SNED1 HSPA2 ISM1 DUSP1 RFTN2 ADH1C FAT3 VTI1B SNURF PLVAP TSC22D1 HEBP1 RASGEF1C LDB3 KCNK2 ZNF154 CLEC11A CCDC69 RPL15 VANGL2 IGFBP2 CRYAB FDFT1 RASD2 PCM1 MFRP LRP10 CCDC71 ABCA2 NALF1 JPH2 DYNLRB2 ID2 ADGRA2 CNNM1 ZNF596 EPS8 SLC5A7 ANXA11 GPX3 ARLN MYLIP C1QTNF4 MCU MFSD6 ABCA8 TIGD6 BEX1 KCNS3 LMO4 SERHL2 EPHA10 BAG5 LCMT2 FBXL5 IGDCC4 METAP1 PTPRN2 PLCE1 L3MBTL4 CYP27A1 ZNF208 ABLIM1 CIDEB PIEZO2 RASL12 CGRRF1 MTARC2 COX7A1 NLGN3 ADRB3 ARSD ELANE CPNE8 ESAM CIB2 SORBS1 DHRS4L2 CACNA2D3 LCN6 ANO2 EPHB3 RUNDC3B KCNMB1 ZC3H15 SSBP2 FAM241A TRMT9B FAM177A1 MGAT3 AXIN2 BAALC L1CAM PLIN4 MGAT4A PPM1L HYKK ANKRD35 VWA1 IDH2 ZNF541 P2RY12 GATA6 SHE BRSK2 CTSG SLC1A2 TM4SF18 SARM1 MANBA SCAPER COQ10B FGD5 MAL ARHGEF6 FHL5 DNAAF8 PPP2R5A STXBP3 QSOX1 KCNK15 ATG10 CYP21A2 ADAMTS8 PRPF40B SLC7A3 SEC14L5 CD36 HDC LSAMP AOC3 RPL3 ARRDC4 ITGA8 S100A4 PREX2 RORA FOXO3 ADRA2B TIMM10B ALPK1 XKR6 RETREG1 TDRD10 PIP5K1B RNF167 PKDCC LRP1 XPNPEP2 LRRN1 ANKHD1-EIF4EBP3 HNRNPH2 DYM KHDRBS3 OMD ASRGL1 KCNJ12 TMEM132C CA4 EIF4B GSN NOTCH4 SCN3B SCN1B CD300LG DYRK1A EIF3CL CHADL LURAP1L KY RSPO2 CRY2 KAZALD1 SH3GL2 NCAM1 EFCAB6 CCT6B WWOX AK7 NPR2 FBXL22 EDA2R SGSM2 MEIS3 COL24A1 SGCD RMND5B INSYN1 MACROD1 LRIG1 PTPRD LRRC32 ZNF397 FAHD1 RPS6KA6 CHDH CYP4B1 AFF2 APOLD1 CLEC14A CREBL2 THPO LRRC70 RGS13 ITPKB SCN4A ZFYVE28 ACOX2 UBXN6 ADAMTS10 SOX18 SYN2 TMEM50B BCL7B CNKSR3 LGI2 MYO1C ATP6V0E1 CDH11 CACNA1C PDLIM3 EBF1 RALGPS1 CH25H FAM47E GATA5 EPB41 PLPP7 FBLN2 LAMA2 L3MBTL2 GRM7 SSC5D PPP1R14A PDXDC1 CHRNA3 NRXN2 GGTA1 HIGD2A BABAM2 TADA2B BEGAIN REEP1 ST6GAL2 SMIM7 CNTFR MARK1 COL4A4 FGFRL1 NFATC1 AGPAT2 INKA2 PYGM BMP7 SGSH CCAR2 ARMH4 MAGEF1 SMIM14 CTSO ASB12 PAQR5 FAM219B PCDHGB5 ARHGAP28 CPVL FAM178B AMPH LMOD1 GABRB3 PCOLCE RPRM EMILIN1 NR4A2 UNC45A ACTA2 DLST AQP7 PSD CCDC25 ADGRB2 RNASE1 EPS15L1 COQ8A ADGRL1 PPA2 SMARCD3 PLPP3 ALDH9A1 COX4I2 TP53I11 ENPP4 DMAC2L ARB2A DIPK1C MB MAGEE1 MAPRE3 EPDR1 ARC RPL7 FLRT1 GALNT13 SH3BGRL KCNK3 TENM4 GYG2 CTTNBP2 RBL2 GTF2IRD2B LRRC4B MTMR8 R3HCC1 NEXMIF HSPB2 GALNT16 LRRC28 LIPE MAOB SNTG2 ADAMTSL3 ID3 FBXL7 ZNF175 HIBCH RASSF2 CERT1 RCBTB2 TMEM130 NT5DC1 GYPC RGS9 TBX3 TLN2 MIPOL1 HSPA12A MRTFB MSC SLC29A4 KCNA5 NDRG1 TOX2 SHISA9 ZFP62 CRACDL DAAM2 IKBKB LONRF2 AGTR1 ABHD14A OTUD7A B3GALT2 TXNL1 EEIG1 ZNF334 MID1IP1 DACT2 TSPAN18 SLIT2 TSHZ1 TGFB3 USHBP1 HEPH ZMAT1 GAS7 PEX39 UBE2D4 MANSC1 TXNDC16 ACOX1 DGLUCY STK40 CASKIN2 PPP1R1B PARP11 LGI1 IGFBP5 SV2B ZFP3 PPARGC1A CPXM2 ADAMTSL5 CCDC32 FZD8 MMP28 STEAP2 BNIP3L SPATA18 PDE2A FZD1 VWF H2BC21 PRDM11 PIAS2 CA11 ZNF467 DELE1 MXRA5 LDLRAD4 ISLR2 ATF7IP2 RASL11A SCN5A CHCHD10 ADIRF FGFR1 IQSEC3 POLR3D C11orf71 TRIB2 FAM110D TMEM108 CMYA5 GAS1 RAB40B LUM MAPK4 TMTC1 TSPAN2 DIPK1B WWP1 SLC35A1 NRL RAMP2 CASQ2 ZNF24 CD9 SH3BGRL2 MIMS2 PTCHD1 BMERB1 TPT1 TAPBPL NSMCE3 GALNT15 GPLD1 MTUS1 FOLR2 NOP53 LRFN5 CDYL2 HID1 GNAL TJP2 SLC25A20 OLFML1 MEIS1 GPRC5C PRKRA ACAP3 SCNN1B JDP2 EGR3 GPR146 CKMT2 PRXL2B LCN10 MUSTN1 GSTM3 JPH4 RTN4RL1 APCDD1 UQCRC2 KATNAL2 LMTK1 NGRN C3orf70 MBOAT1 TMIE RASGRP2 BMP4 SRL RDH10 PPM1M CSRNP1 ZBTB4 TNRC6C HYAL1 SLC1A1 CXXC5 ASPG STOX2 ZNF215 SLC16A14 RHOJ LRRN3 CKB ST6GALNAC5 LURAP1 DAB2IP ATXN7L1 GATA1 CADPS TTYH1 NGFR DHRS7 RIMS2 PLP1 SMPD1 LGALS3 ZFP36L1 MRPL54 ADAMTS19 KDM6A NAP1L5 EML1 LIMS2 NLGN4X DRD1 PLAAT5 MYO5C HAUS4 PLCD3 NFIA FHIP2B ITGA7 RSPO3 RAMP1 ANK3 TRIM24 LEPROTL1 P2RX1 MYL3 AZGP1 RASD1 RBPMS FXYD6 AKAP19 SETMAR LYVE1 PBXIP1 RSPO1 GARNL3 MIPEP GABRE PABPC5 STEAP4 FLT4 COL6A1 ATPSCKMT ZNF219 RXRG CHST9 KDR ADGRL4 FAM120AOS MBD1 CACNA1G ST6GALNAC3 SBSPON GPM6B LRRN2 TAFA5 PDE5A SPTB PCP4L1 REM1 CACNA1H TANC1 SCN7A CCDC60 CYP39A1 ETFDH MCEE MRO UACA EFHD1 DACT1 HECA YPEL3 KLC1 PMP22 LRRC2 HOMEZ CRMP1 SLC25A6 MRPL57 SLC66A3 TEF STIM1 SGMS1 CYFIP2 ASS1 CYTL1 ANG ACACB PRDM6 PINX1 RHBDL3 KLF9 NAALADL2 DHRS4 FZD7 NCMAP SELE TMOD1 PRELP GPRC5A AKR1B10 DTNA COMMD10 UBL3 PHLPP1 CBX7 ABCA3 INTS9 TMEM61 NPAS4 PCP4 METRN SLC6A9 FAM89A ZBTB7A KLHL25 HPSE2 POFUT3 MGP NKD1 FAM78B RBFOX3 JMJD8 RTN3 STK38 TCEAL6 BHLHE41 ENSA ARSL MYOCD NTRK2 JAM3 TENT5B CREG1 BOC LRTOMT TMEM59L ZBTB47 KAT5 NUDT9 C1orf198 BMP5 MOAP1 FBLIM1 SELENOW SYNDIG1 HR VASN MYH11 SHISA3 MPC1 CPA3 PER3 RTN1 HSD17B6 LOXL4 GPRASP1 HSPB1 WNT9A GORASP1
Column: DataSheet_4.xlsx-BLCA-CYP4F12
Caption: Click here for additional data file

Genes (551): IL2RA MACC1 UNC93B1 SEMA3F AP3S1 SH3BP2 ROCK2 SMURF2 MRTFA RC3H1 RASSF5 ELK3 FOXN3 CAV1 SPRY3 BRIP1 MAK IL20RB FGFBP1 IDO1 ERBIN BATF CCL22 RPP14 TMED7-TICAM2 NUP107 CD247 CAP1 EXO1 KLHL4 NUP93 RPS6KA3 HOXA3 TAPBP GIMAP4 MORC1 TCHH CHAMP1 SP3 PRSS16 GK5 UNC13C HROB HK2 IKBKB SRSF10 RUNX2 SIGLEC10 CILK1 SLCO4C1 RAB42 CRYBB3 ITK DLX4 DAB2 TRPV1 GDPD5 HK1 FAS C1orf115 TMEM170A PECAM1 ABCD1 ZBTB38 NLRP2 VRK2 C1QB RNF19A SINHCAF TRAF1 GNG11 RGPD6 PRPF40A PML CCDC82 CALCR ADD3 AOX1 FAM13C FKBP15 PRRX1 CDR2 NID1 SYNE2 CD37 GPCPD1 SPIN4 TBC1D32 HMCN2 HNRNPCL1 ATP6V0A2 MRC2 SLC39A10 CYSLTR1 ZNF532 DENND1B GBP5 PEAR1 EXOC3L4 AMMECR1L LCOR PLEKHO1 GSDMD EPHB6 RELT NOS3 ARHGAP9 ATG16L1 TRMT44 BCAT1 AKT2 CCDC200 GZMK LILRA5 NT5C1B IL16 MOSPD2 HLA-F ZNF792 LRRK2 HYCC1 POU4F3 PCK2 DENND6A IL18RAP MAML1 CATSPER1 SLFNL1 ARHGAP30 TGFA CMKLR1 FAM149B1 ANKRD13A LPXN TICRR CD52 PSD3 IL23A SERBP1 SLC52A1 TMSB10 IER5 PCDHGC5 PDE8A TMPRSS13 ARHGAP11B PGM2 MERTK TCF21 SPCS3 FASLG IGLL5 ZBED2 TTC27 CCNJL DCLRE1B CHML ATP8B3 BST2 PROSER3 PAMR1 MAP3K1 MGAT2 HOXB4 NOL6 LRRC58 WNT9B TLR3 ZWINT TXNIP GREM2 TPRG1 FCHO2 VPS36 ATP12A RBM44 SYNPO CDKN3 OPN1SW CLINT1 SNRK MOSMO TNS1 HIP1 SATB2 PTMA ARSF TBCD RGL4 HCLS1 TRAF5 PDE7A ZNF90 CCDC146 RUNX1 KCNMB3 ZBTB7B NPC1 HOXA7 DRC11 COL6A5 TTC28 MYSM1 CASP2 SAMD9L ST6GAL2 MICA GCOM1 LYSMD3 KCNJ12 BTK BRWD3 KMT2E GAS1 PEAK1 FGD5 EFNA4 IL10RB CCNG2 KLHL6 INTS6 CLEC1A HEATR5A HSD11B1 LILRA4 MEX3B TESK2 SP140L GCNT4 AP5B1 FOXE3 SEC24A MX2 N4BP2 CCR8 FAM120A SLC15A2 MTA2 COL4A4 DOK7 RIPK1 HCAR1 ADPGK LMO4 PPARA BMF OAS3 IL18R1 PDCD1LG2 MFAP3 FMNL1 APOBEC3H ZNF805 GRHL3 PCSK7 P3H2 PTPN2 LRRC74A TBX5 APOBEC3B CIP2A MALT1 MS4A7 PRPS2 TNFRSF14 RASGRP1 MEI1 GBP3 SMARCC1 TESPA1 CYTH1 NCBP3 LDLRAD3 TTYH3 SHMT1 FYRD1 MAOB NINJ2 SPICE1 TMF1 TCP11L2 DCAF12L1 CD48 USP38 ZNF169 RASA2 EOMES DOK3 C3AR1 ZNF300 CXCR2 CNOT6 TANC1 ZDHHC7 RBPMS2 LTF ADAM17 GSDMA PDCD1 SRSF4 ACSL4 CHST11 INSRR ANPEP TP63 LYPD6B NFATC2IP GFI1 C1orf54 SLIT2 LIPA TACC1 C5AR2 ENC1 ETV3 ZNF343 AOAH ABCD4 SEL1L3 ZNF177 STIL EP300 CHI3L1 MTM1 ZBTB34 FBN2 ACTB SLC2A5 GSDMB NRAS C1R RNASE7 PFN1 SRPK1 MS4A6A ARPC5 SIRPB2 GATA2 ZBP1 PFAS CEBPA CYTH4 POC1A MPO SCYL2 ACP5 MDM2 RRAD CCL18 GABRB2 KREMEN2 DDX60 STARD4 NPTX1 PTCH2 CDCA2 COL8A2 VSIG1 UBASH3B RIGI MYO9B LILRA2 CPAP MYCL ANO8 EYA2 LAT2 SPNS1 ZNF384 HIPK3 MTMR14 TCF23 ERFE ACKR3 HERC4 DNM2 SMC5 SMAGP PVALB METAP1 PMM2 AMER1 JAK3 PCMTD1 FAM241A IL12RB2 IL19 SAMD10 CEP135 KIF18B LRRC70 MS4A4E CD8B2 STAG1 CST7 PLN CYP7B1 CENPL CHSY1 IL2 NKD1 UBE2V1 HTR7 ITM2A TGFB1 DNAJB13 ATP6V0D2 PRR33 CHD1 SEC23IP GANC ABCC4 KIFC1 RNF169 ANGPT1 WRN LRRC40 PYHIN1 RPL22L1 HECA INVS TMEM156 PAWR KCNJ1 TMEM123 GOLGA8M KCTD12 HAVCR2 ZNF598 ANO6 REM1 LPAR5 SCARF1 PALM2AKAP2 SLC38A9 CAPG AOC3 MGLL NTNG2 HOXB5 DIO3 SLC2A14 IL6ST GUCD1 CLNK WWC2 NIPA2 ZNF674 SIGLEC5 ALAS2 IL17RD POU5F1 TLR7 BARD1 ATAD2B SIRPB1 PRDM5 PI15 IL18BP PLS3 FAM111A BACE2 IGFBP3 TBXA2R AKAP13 CD53 H6PD GART CSRP2 WDFY4 HLA-A ROBO2 LPAR4 NACC2 KNTC1 RAB11FIP5 ADAM12 ARHGAP27 PTCRA G2E3 CCAR1 PIK3CA YBX3 RIC1 ZBTB43 UBE2G1 VAV1 LRR1 FGFR2 EGLN3 RO60 KLF3 TFRC HRH4 MAP3K5 BLOC1S4 SLC5A9 PAK2 FAR1 DMP1 GNPTAB CHRNA6 OR2I1 LRRC8E FUT8 FES ARAP2 HRH2 C19orf38 SLC49A3 MEFV WAPL ADAM33 ADAM8 ARAP3 TTF2 PSTPIP2 CEACAM4 DEPDC1B IGSF10 ELK4 NUP160 SMG1 DKK2 LILRA6 PROSER1 CD207 GBP4 TRPM1 FLNB KIAA0753 OASL IGF2R CAD ARPC1B STAT5A FOXP3 IQGAP2 CARNMT1 H2AC25 MMP1 OPN3 SLC12A7 NR2E3 RASSF9 M6PR TRIM72 SDE2 ENTPD1 TRPV5 TROAP
Column: DataSheet_4.xlsx-PAAD-TNFSF11
Caption: Click here for additional data file

Paper: PMC8212786 (part 2 of 2)
